Paper: PMC11796038
Source: Rummagene, which extracts columns of genes from supplementary tables. Genes are given as human symbols even where the study used another organism, and not in the table's order.

Column: 13062_2025_610_MOESM1_ESM.docx-2-Sample
Genes (5): FOSL1, FOSL2, SLC44A1, SLC44A2, SLC44A3
